Paper: PMC11148547
Gene lists read by software from the paper's tables and supplementary files (Rummagene). Names were converted to human gene symbols, whatever the organism studied; row order is not kept.

Column: can-23-2957_table_s2_suppst2.xlsx-Sheet1-Unnamed_6
Genes (260): ZFP36L1, MDFI, MCC, MRPS33, PRPH2, RGL2, LRRC32, CLIP4, SMG9, AKR1B1, CLIC6, RBMS1, FAM177B, SORCS2, SLC38A3, CYB561A3, SPR, DHDH, CORO1C, SLC27A1, HIVEP2, PTPRN2, GNG7, SOX9, C10orf90, SEMA7A, CELF1, GNG12, PDE1C, GALNT12, SORBS1, ARRB1, SERPINB13, ILRUN, TAF13, MIA2, TGM3, SLC7A5, CLDN19, ATP6V0D1, PXN, INCENP, F2RL3, ANKRD33B, EEIG1, JDP2, GPR15, PPP1R15A, VARS1, BMP7, TBC1D2, NRG2, ARHGAP26, OSBPL9, GPX1, NECAB2, NUMB, SLAMF7, ACOT11, SMIM3, NEBL, REXO1, MED24, PAH, LPO, CAMK1D, LSP1, ZNRF3, EMC3, CUL1, SPTBN1, SLC25A20, KHDC4, JAKMIP1, MRTFB, UBE2U, GPR108, PKIG, MPPED1, VWCE, DKK3, ARID5B, MAFG, SEC14L1, MSI1, MIPEP, NXPH4, ANKK1, DGLUCY, ABHD14A, DUSP6, SECTM1, BRF1, TMEM45B, TMEM134, FARP2, NQO1, MCF2L, ADAMTS9, ELF3, H3-3B, TSHZ1, LMO2, MAGI1, TPST1, INPP4B, HOXA10, LDLRAP1, NSMCE2, MEF2A, CLDN10, RIPK4, UIMC1, EIF1, MYO1G, CSRNP1, ITGA2B, MFAP4, SLCO2A1, ITGAL, TNFAIP2, GPX3, SCARB1, DAB2IP, MSH5, SLC24A3, RTN4RL1, DCTN1, SLC16A1, SFRP4, SLC38A7, LBH, MTOR, ALDH3A1, GLI2, PECAM1, GSE1, PIR, AHRR, SGPP2, LRP5, MEF2D, SELPLG, ST6GALNAC6, VPS37B, WDR1, AVPR1B, HDAC7, FGGY, ABCC3, SOX5, BSG, AFF3, PRR14, ESRRA, KIF16B, SKI, PEF1, MAN1C1, TMEM120B, NFAM1, GPX2, NTF3, NUDC, RARA, CD81, PRSS23, GRAP2, SOX21, FAM3A, JAK3, ACSM5, BAIAP2, PPP1CB, TRAPPC9, SERPINA11, RAB11FIP3, PARD3, JAZF1, CBFB, MGAT3, RHBDL3, SDK2, TXN2, TBC1D1, TNNT3, CXCL12, HIVEP3, WWC3, MYT1L, SIPA1L3, OR9Q1, BMI1, DENND2B, HPD, ATOH8, FOSB, POLR2E, PDE4D, MIB2, RAI1, LPP, ACSBG2, KCNIP3, RNF41, ITGA4, RNF220, MARCHF6, SFSWAP, PEMT, ZMIZ1, ZBTB38, BMERB1, ANPEP, UBTF, GRK6, HAP1, HMCN1, FRMD4B, PTBP1, PLP2, TSPAN9, GFI1, NEDD4L, KCTD1, RPAP2, IRAG1, SNX17, TFAP2A, DHX34, MTSS1, BAG6, CYP1B1, CD300LG, TAF4, PBX2, CYBC1, MPPED2, SEPTIN9, TLE4, AGAP1, PPP2R2B, SREBF1, MSI2, RGMA, TMEM184B, SMAD6, ADO, CUTA, LMTK3, IGSF3, PRKAR1A, GRK2, NFE2L2, GLT8D2, MYO18A, ITPKB, KIF21B, EIF5A, KMT5B

Column: can-23-2957_table_s7_suppst7.xlsx-Sheet1-Unnamed_1; can-23-2957_table_s7_suppst7.xlsx-Sheet1-Unnamed_2
Genes (70): CYP1B1, MFAP4, BMP7, MPPED2, NXPH4, SORCS2, TPST1, TMEM120B, SOX9, SFRP4, ESRRA, HOXA10, JAK3, ZBTB38, KIF21B, SKI, REXO1, MYO1G, ABHD14A, GPX2, UBE2U, SPR, EIF1, BMI1, ZFP36L1, SERPINB13, RAB11FIP3, MSI1, SELPLG, PPP1R15A, ANKK1, SNX17, NTF3, ZMIZ1, FARP2, TNFAIP2, DHDH, GNG12, NECAB2, FRMD4B, PARD3, PEF1, F2RL3, RTN4RL1, HIVEP2, MPPED1, ITGA2B, HPD, SLC7A5, ATOH8, SLC25A20, MDFI, LRP5, CSRNP1, ABCC3, AHRR, TFAP2A, SERPINA11, KCNIP3, ANPEP, PBX2, SGPP2, GPR15, ITPKB, MEF2D, ACSBG2, PRSS23, SLC24A3, TAF4, LDLRAP1

Column: can-23-2957_table_s8_suppst8.xlsx-REACT_PA-geneID
Genes (14): NFE2L2, AHRR, ABCC3, SLCO2A1, ZNRF3, SLC7A5, CYP1B1, KCNIP3, KCTD1, ACSBG2, ACSM5, GPX2, SERPINB13, GLI2
